Paper: PMC13550550
Source: Rummagene, which extracts columns of genes from supplementary tables. Genes are given as human symbols even where the study used another organism, and not in the table's order.

Column: v1.xml-Table_3-Gene
Genes (5): PINK1, PRKN, ATP13A2, LRRK2, SNCA

Column: 41598_2026_69989_MOESM1_ESM.xlsx-S7-Gene
Genes (11): GBA1, LAMP3, PRKN, VPS35, PINK1, SNCA, PARK7, STK39, MAPT, LRRK2, ATP13A2
